Gene lists read by software from the paper's tables and supplementary files (Rummagene). Names were converted to human gene symbols, whatever the organism studied; row order is not kept.

Genes (5): ATM, CAT, FLVCR2, MPG, SERPINA1
Column: 41598_2021_82390_MOESM1_ESM.docx-0-Stop_codon
Caption: sites do not lead to changes in the amino acid chain. A ω > **1**  Supplementary Information

Paper: PMC7878490
